Paper: PMC8093077
Gene lists read by software from the paper's tables and supplementary files (Rummagene). Names were converted to human gene symbols, whatever the organism studied; row order is not kept.

Column: JCE2021-8884364.nxml--Unnamed_0
Genes (7): PTEN, PAX2, PAX8, AMACR, ARID1A, HNF1A, GATA3
